Paper: PMC9106360
Source: Rummagene, which extracts columns of genes from supplementary tables. Genes are given as human symbols even where the study used another organism, and not in the table's order.

Column: jci-132-156125-s240.xlsx-DM1-PRE_vs_CON-GeneID
Caption: Supplemental table 5
Genes (765): AARS1, ABI2, ABI3BP, ABLIM1, ABLIM2, ACOX1, ACSF2, ACSL1, ACTA1, ACTN4, ACYP2, ADD1, ADIPOR1, ADSL, AFF4, AK6, AKAP13, AKAP9, AKT2, AKTIP, ALAS1, ALDH3A2, ALDH4A1, ALDOA, ALKBH6, ALPK2, ALPK3, AMPD1, ANAPC11, ANAPC16, ANGPTL1, ANK2, ANK3, ANKHD1, ANKRD10, ANKRD17, ANKRD23, ANKRD27, ANKRD36C, ANKRD6, ANO10, ANO5, AP1G1, ARFGAP1, ARFGAP2, ARFGEF1, ARHGAP21, ARHGAP32, ARHGEF12, ARHGEF7, ARHGEF9, ARID4B, ARMC8, ARMH4, ARPP19, ARPP21, ARRDC3, ART3, ARVCF, ASB1, ASB11, ASB15, ASCC2, ASH2L, ASIC3, ASPH, ATE1, ATP1B4, ATP2A1, ATP5MF, ATP6V0B, ATP6V1H, ATRX, AZIN1, BATF2, BAZ2B, BCAP29, BCAP31, BCAS3, BCLAF1, BEST3, BIN1, BKGD, BLCAP, BLTP1, BPTF, BRD8, BTN2A1, C19orf47, C1D, C1QTNF1, C1RL, C1orf167, C4orf36, CACNA1S, CACNA2D1, CALML6, CALU, CAMK2A, CAMK2B, CAMK2G, CAMSAP1, CAMTA1, CAPN3, CAPZB, CARD8, CARM1, CARS2, CAST, CASZ1, CCDC142, CCDC149, CCDC186, CCDC191, CCDC25, CCDC93, CCM2, CCP110, CCT4, CD151, CD55, CD74, CD99, CDC16, CDC42BPA, CELF1, CEP192, CEP350, CEP57, CFAP61, CFL2, CFLAR, CHCHD10, CHID1, CHRND, CHTOP, CIMIP2B, CIPC, CIRBP, CLASP1, CLCN1, CMYA5, CNIH4, CNNM4, COA8, COBL, COBLL1, COL21A1, COL4A3, COLGALT2, COP1, COPS5, COQ8A, CORO6, COX5A, CPS1, CPSF6, CREBBP, CRIM1, CSDE1, CSNK1A1, CSNK1E, CSNK1G1, CSNK1G3, CSNK2A1, CTNNB1, CTNND1, CTPS1, CUTC, CYP4B1, DAAM2, DAP3, DAPK2, DCAF11, DCAF6, DCAF8, DCN, DCUN1D4, DDR1, DELE1, DENND4C, DESI2, DHX30, DIAPH1, DLG1, DNAAF9, DNAJA4, DNAJC21, DNAJC7, DNM1L, DNM2, DOCK9, DPF3, DPH5, DRC8, DST, DTWD2, DUSP22, DYRK4, EBPL, ECHDC2, EDEM2, EEF1D, EEF2K, EI24, EIF2D, EIF4A2, EIF4G1, ELL2, ELOC, ENO3, ENPP5, EPHX1, EPN2, ERBIN, ERG, ESYT2, EYA1, FAAP20, FABP3, FAM120A, FAM135A, FAM204A, FAM217B, FAM47E, FAP, FBXL4, FBXW11, FCHSD2, FER, FEZ2, FGFR1, FGGY, FHIP2B, FHL1, FHOD1, FIS1, FKRP, FLOT1, FMNL2, FMO2, FN1, FOCAD, FSD1L, FXR1, FXYD1, G3BP2, GALK2, GATD3, GBF1, GGCX, GIGYF2, GIN1, GLT8D1, GNAS, GOLGA2, GOLGA4, GOSR2, GPATCH11, GPATCH8, GPBP1L1, GRB10, GSN, GTF2A2, GTF3A, GUF1, GUK1, HACL1, HAGH, HCFC1R1, HDAC9, HDIP1, HECTD1, HFM1, HIGD1A, HIKESHI, HMCN2, HMGCL, HMGCS1, HMGN3, HNRNPC, HNRNPDL, HNRNPH1, HOOK3, HP1BP3, HRC, HSF1, HSF2, HSPBAP1, HTT, IAH1, IDH3B, IFT38, IFT80, IFTAP, IL32, IL6ST, IMMP1L, IMMT, IMPA2, IMPDH2, INSR, INTS10, IQSEC2, ITGB1, ITGB1BP1, ITGB1BP2, ITPRID2, JAK2, KANK3, KANSL2, KANSL3, KANTR, KAT5, KATNAL1, KBTBD3, KDM1A, KDM4C, KIAA1191, KIAA1217, KIF13A, KIF1B, KIF27, KLC1, KLHL20, KRTCAP3, KTN1, LAMB2, LARGE1, LDB3, LETMD1, LGALS1, LIMA1, LIMCH1, LMBR1, LMCD1, LMO7, LNPK, LPP, LRRFIP1, LTAP1, LUC7L3, MACF1, MAGI1, MAGOHB, MALT1, MAN2A2, MANBA, MAP2K1, MAP3K4, MAP3K7CL, MAP4, MAP4K4, MAPK12, MAPT, MARCHF1, MASP1, MATR3, MAX, MB, MBD1, MBNL1, MBNL2, MBOAT7, MDM2, MDM4, MEAF6, MECP2, MEF2C, MEF2D, METTL26, MFF, MGRN1, MGST2, MGST3, MIA2, MIA3, MIB2, MLF1, MLH1, MLIP, MLST8, MLX, MMP24OS, MNAT1, MORF4L2, MPRIP, MRLN, MRPL33, MRPL42, MRPL47, MRPL48, MRPL52, MRPS18C, MRPS28, MSH2, MTDH, MTERF4, MTF2, MTHFD2L, MTLN, MTRES1, MTSS1, MTX2, MVD, MYBPC1, MYCBP2, MYH11, MYH7, MYL1, MYL5, MYO15B, MYO18A, MYO9A, MYOM1, MYOT, N4BP2L2, NACA, NADK2, NADSYN1, NDRG2, NDUFA10, NDUFA9, NDUFB3, NDUFB5, NDUFV3, NEB, NEK4, NEU3, NFIX, NFU1, NINL, NOL11, NOL3, NOSIP, NR3C1, NRAP, NRDC, NRG4, NSD1, NSFL1C, NSUN3, NT5C2, NTAN1, NUDT7, NUMA1, OBSCN, ODF2L, OFD1, OPA1, OPTN, ORC3, OSBPL6, OXR1, OXSM, P2RY2, PABPC4, PACS2, PACSIN2, PACSIN3, PAM16, PARD3, PCBP2, PCM1, PCMTD1, PCNP, PCNT, PCYT2, PDE8A, PDGFC, PDLIM3, PDLIM7, PDP1, PDS5B, PER3, PEX2, PFDN5, PFKFB2, PGPEP1L, PHC3, PHKA1, PHKG1, PHLDB1, PHTF2, PIAS2, PIGC, PIGP, PKM, PKNOX2, PLA2G12A, PLCB1, PLPP1, POLK, POLM, PPFIA1, PPHLN1, PPIE, PPIL3, PPM1A, PPP1R12A, PPP1R12B, PPP1R1A, PPP1R1C, PPP1R9A, PPP2R3C, PPP3CB, PPP3CC, PPP4R1, PPP6R3, PRELID2, PREPL, PRKAG1, PRKD1, PRKDC, PRMT2, PRPF40A, PRR4, PSMD4, PSMG4, PTAR1, PTBP1, PTGES3L-AARSD1, PTPA, PTPN2, PTPRD, PTPRK, PUF60, PUM2, PXMP2, PYM1, RABGAP1L, RABGGTB, RAF1, RALA, RALY, RAPH1, RBCK1, RBFOX1, RBFOX2, RBM23, RBM39, RBM4, RBMX, RBPJ, RCOR3, REEP1, RHNO1, RIDA, RILP, RILPL1, RIPOR2, RNF135, RNF14, RNF167, RNF41, RNPS1, RORC, RPAIN, RPL22, RPL27, RPN2, RPS11, RPS12, RPS24, RPS5, RPS6KL1, RRAGB, RWDD1, RYR1, SAR1B, SDCCAG8, SEC14L1, SEC31A, SEC31B, SEMA4D, SEMA6C, SENP5, SEPTIN2, SEPTIN7, SERF2, SETMAR, SGCA, SGCG, SGSM2, SH3YL1, SHARPIN, SIRT2, SLAIN2, SLC12A4, SLC20A2, SLC25A27, SLC25A3, SLC25A40, SLC27A5, SLC2A8, SLC35D1, SLC44A2, SLC66A2, SLC8A3, SLMAP, SMG5, SMPDL3A, SMTN, SNRNP70, SNRPG, SNX16, SORBS1, SOX6, SPAG9, SPATA20, SPEF2, SPEG, SPRYD7, SPTAN1, SRL, SRSF1, SSBP3, SSH2, ST7L, STAU2, STIMATE-MUSTN1, STK25, STK40, STX8, SUGP2, SULF1, SUMF1, SUN1, SVIL, SYMPK, SYNE1, SYNE2, SYNJ2BP, SYPL2, SZRD1, TAB3, TACC2, TATDN1, TBC1D1, TBC1D15, TBC1D23, TBCD, TCEAL8, TCEAL9, TCERG1, TENT2, TFDP1, TFPI, THAP3, THAP6, THOC7, THRAP3, THTPA, THYN1, TIRAP, TJP1, TLK2, TLR4, TM2D3, TM9SF1, TMBIM1, TMEM11, TMEM126B, TMEM143, TMEM165, TMEM183A, TMEM218, TMEM38B, TMEM59, TMEM70, TMOD4, TNIK, TNNC1, TNNT1, TNNT2, TNNT3, TNPO1, TNS1, TOGARAM2, TPD52L1, TPD52L2, TRA2A, TRDN, TRIM55, TRIP10, TRIP12, TSC2, TSPAN9, TSPOAP1, TTC13, TTC23, TTLL5, TTN, TXLNA, TXNDC15, TXNL1, TXNL4A, UBA2, UBA3, UBAC2, UBE2D3, UBE2G1, UBE3A, UBIAD1, UNC13B, UPK3A, UQCC1, USP16, USP33, USP4, USP47, USP54, VAPA, VDAC1, VEGFA, VEZT, VPS13D, VPS26C, VPS39, VPS45, VPS72, WASF3, WASHC2A, WDR75, WNK1, XPO1, YAF2, YBX1, YBX3, YIPF1, ZBTB20, ZBTB25, ZC3H11A, ZCCHC10, ZCCHC17, ZDHHC16, ZDHHC17, ZFAND1, ZFAND5, ZFP62, ZFYVE21, ZMYND12, ZNF133, ZNF232, ZNF280D, ZNF320, ZNF33A, ZNF35, ZNF384, ZNF431, ZNF438, ZNF525, ZNF532, ZNF562, ZNF585A, ZNF638, ZNF678, ZNF714, ZNF721, ZNF76, ZNF789, ZNF808, ZNF844, ZRANB2, ZSCAN5A

Column: jci-132-156125-s240.xlsx-DM1-PRE_vs_CON-geneSymbol
Caption: Supplemental table 5
Genes (773): AARS1, ABI2, ABI3BP, ABLIM1, ABLIM2, ACOX1, ACSF2, ACSL1, ACTA1, ACTN4, ACYP2, ADD1, ADIPOR1, ADSL, AFF4, AGBL1, AKAP13, AKAP9, AKT2, AKTIP, ALAS1, ALDH3A2, ALDH4A1, ALDOA, ALKBH6, ALPK2, ALPK3, AMPD1, ANAPC11, ANAPC16, ANGPTL1, ANK2, ANK3, ANKHD1, ANKRD10, ANKRD17, ANKRD23, ANKRD27, ANKRD36C, ANKRD6, ANO10, ANO5, AP1G1, ARFGAP1, ARFGAP2, ARFGEF1, ARHGAP21, ARHGAP32, ARHGEF12, ARHGEF7, ARHGEF9, ARID4B, ARMC8, ARMH4, ARPP19, ARPP21, ARRDC3, ART3, ARVCF, ASB1, ASB11, ASB15, ASCC2, ASH2L, ASIC3, ASPH, ATE1, ATP1B4, ATP2A1, ATP5MF, ATP6V0B, ATP6V1H, ATRX, AZIN1, BATF2, BAZ2B, BCAP29, BCAP31, BCAS3, BCLAF1, BEST3, BIN1, BKGD, BLCAP, BLTP1, BPTF, BRD8, BTN2A1, C19orf47, C1D, C1QTNF1, C1RL, C1orf167, C4orf36, CACNA1S, CACNA2D1, CALML6, CALU, CAMK2A, CAMK2B, CAMK2G, CAMSAP1, CAMTA1, CAPN3, CAPZB, CARD8, CARM1, CARS2, CAST, CASZ1, CCDC142, CCDC149, CCDC186, CCDC191, CCDC25, CCDC93, CCM2, CCP110, CCT4, CD151, CD55, CD74, CD99, CDC16, CDC42BPA, CELF1, CEP192, CEP350, CEP57, CFAP206, CFAP61, CFL2, CFLAR, CHCHD10, CHID1, CHRND, CHTOP, CIMIP2B, CIPC, CIRBP, CLASP1, CLCN1, CMYA5, CNIH4, CNNM4, COA8, COBL, COBLL1, COL21A1, COL4A3, COLGALT2, COP1, COPS5, COQ8A, CORO6, COX5A, CPS1, CPSF6, CREBBP, CRIM1, CSDE1, CSNK1A1, CSNK1E, CSNK1G1, CSNK1G3, CSNK2A1, CTNNB1, CTNND1, CTPS1, CUTC, CYP4B1, DAAM2, DAP3, DAPK2, DCAF11, DCAF6, DCAF8, DCN, DCUN1D4, DDR1, DELE1, DENND4C, DESI2, DHX30, DIAPH1, DLG1, DNAAF9, DNAJA4, DNAJC21, DNAJC7, DNM1L, DNM2, DOCK9, DPF3, DPH5, DRC8, DST, DTWD2, DUSP22, DYRK4, EBPL, ECHDC2, EDEM2, EEF1D, EEF2K, EI24, EIF2D, EIF4A2, EIF4G1, ELL2, ELOC, ENO3, ENPP5, EPHX1, EPN2, ERBIN, ERG, ESYT2, EYA1, FAAP20, FABP3, FAM120A, FAM135A, FAM204A, FAM217B, FAM47E, FAP, FBXL4, FBXW11, FCHSD2, FER, FEZ2, FGFR1, FGGY, FHIP2B, FHL1, FHOD1, FIS1, FKRP, FLOT1, FMNL2, FMO2, FN1, FOCAD, FSD1L, FXR1, FXYD1, G3BP2, GALK2, GATD3, GBF1, GGCX, GIGYF2, GIN1, GLT8D1, GNAS, GOLGA2, GOLGA4, GOSR2, GPATCH11, GPATCH8, GPBP1L1, GRB10, GSN, GTF2A2, GTF3A, GUF1, GUK1, HACL1, HAGH, HCFC1R1, HDAC9, HDIP1, HECTD1, HFM1, HIGD1A, HIKESHI, HMCN2, HMGCL, HMGCS1, HMGN3, HNRNPC, HNRNPDL, HNRNPH1, HOOK3, HP1BP3, HRC, HSF1, HSF2, HSPBAP1, HTT, IAH1, IDH3B, IFT38, IFT80, IFTAP, IL32, IL6ST, IMMP1L, IMMT, IMPA2, IMPDH2, INSR, INTS10, IQSEC2, ITGB1, ITGB1BP1, ITGB1BP2, ITPRID2, JAK2, KANK3, KANSL2, KANSL3, KANTR, KAT5, KATNAL1, KBTBD3, KDM1A, KDM4C, KIAA1191, KIAA1217, KIF13A, KIF1B, KIF27, KLC1, KLHL20, KRTCAP3, KTN1, LAMB2, LARGE1, LDB3, LETMD1, LGALS1, LIMA1, LIMCH1, LMBR1, LMCD1, LMO7, LNPK, LPP, LRRFIP1, LTAP1, LUC7L3, MACF1, MAGI1, MAGOHB, MALT1, MAN2A2, MANBA, MAP2K1, MAP3K4, MAP3K7CL, MAP4, MAP4K4, MAPK12, MAPT, MARCHF1, MASP1, MATR3, MAX, MB, MBD1, MBNL1, MBNL2, MBOAT7, MDM2, MDM4, MEAF6, MECP2, MEF2C, MEF2D, METTL26, MFF, MGRN1, MGST2, MGST3, MIA2, MIA3, MIB2, MICOS10-NBL1, MLF1, MLH1, MLIP, MLST8, MLX, MMP24OS, MNAT1, MORF4L2, MPRIP, MRLN, MRPL33, MRPL42, MRPL47, MRPL48, MRPL52, MRPS18C, MRPS28, MSH2, MTDH, MTERF4, MTF2, MTHFD2L, MTLN, MTRES1, MTSS1, MTX2, MVD, MYBPC1, MYCBP2, MYH11, MYH7, MYL1, MYL5, MYO15B, MYO18A, MYO9A, MYOM1, MYOT, N4BP2L2, NACA, NADK2, NADSYN1, NBPF10, NCOA4, NDRG2, NDUFA10, NDUFA9, NDUFB3, NDUFB5, NDUFV3, NEB, NEK4, NEU3, NFIX, NFU1, NINL, NOL11, NOL3, NOSIP, NPEPL1, NR3C1, NRAP, NRDC, NRG4, NSD1, NSFL1C, NSUN3, NT5C2, NTAN1, NUDT7, NUMA1, OBSCN, ODF2L, OFD1, OPA1, OPTN, ORC3, OSBPL6, OXR1, OXSM, P2RY2, PABPC4, PACS2, PACSIN2, PACSIN3, PAM16, PARD3, PCBP2, PCM1, PCMTD1, PCNP, PCNT, PCYT2, PDE8A, PDGFC, PDLIM3, PDLIM7, PDP1, PDS5B, PER3, PEX2, PFDN5, PFKFB2, PGPEP1L, PHC3, PHKA1, PHKG1, PHLDB1, PHTF2, PIAS2, PIGC, PIGP, PKM, PKNOX2, PLA2G12A, PLCB1, PLPP1, POLK, POLM, PPFIA1, PPHLN1, PPIE, PPIL3, PPM1A, PPP1R12A, PPP1R12B, PPP1R1A, PPP1R1C, PPP1R9A, PPP2R3C, PPP3CB, PPP3CC, PPP4R1, PPP6R3, PRELID2, PREPL, PRKAG1, PRKD1, PRKDC, PRMT2, PRPF40A, PRR4, PRRC2B, PSMD4, PSMG4, PTAR1, PTBP1, PTGES3L-AARSD1, PTPA, PTPN2, PTPRD, PTPRK, PUF60, PUM2, PXMP2, PYM1, RABGAP1L, RABGGTB, RAF1, RALA, RALY, RAPH1, RBCK1, RBFOX1, RBFOX2, RBM23, RBM39, RBM4, RBMX, RBPJ, RCOR3, REEP1, RHNO1, RIDA, RILP, RILPL1, RIPOR2, RNF135, RNF14, RNF167, RNF41, RNPS1, RORC, RPAIN, RPL22, RPL27, RPN2, RPS11, RPS12, RPS24, RPS5, RPS6KL1, RRAGB, RWDD1, RYR1, SAR1B, SCN4A, SDCCAG8, SEC14L1, SEC31A, SEC31B, SEMA4D, SEMA6C, SENP5, SEPTIN7, SERF2, SETMAR, SGCA, SGCG, SGSM2, SH3YL1, SHARPIN, SIRT2, SLAIN2, SLC12A4, SLC20A2, SLC25A27, SLC25A3, SLC25A40, SLC27A5, SLC2A8, SLC35D1, SLC44A2, SLC66A2, SLC8A3, SLMAP, SMG5, SMPDL3A, SMTN, SNRNP70, SNRPG, SNX16, SOCS7, SORBS1, SOX6, SPAG9, SPATA20, SPEF2, SPEG, SPRYD7, SPTAN1, SRL, SRSF1, SSBP3, SSH2, ST7L, STAU2, STIMATE-MUSTN1, STK25, STK40, STX8, SUGP2, SULF1, SUMF1, SUN1, SVIL, SYMPK, SYNE1, SYNE2, SYNJ2BP, SYPL2, SZRD1, TAB3, TACC2, TAF9, TATDN1, TBC1D1, TBC1D15, TBC1D23, TBCD, TCEAL8, TCEAL9, TCERG1, TENT2, TFDP1, TFPI, THAP3, THAP6, THOC7, THRAP3, THTPA, THYN1, TIRAP, TJP1, TLK2, TLR4, TM2D3, TM9SF1, TMBIM1, TMEM11, TMEM126B, TMEM143, TMEM165, TMEM183A, TMEM218, TMEM38B, TMEM59, TMEM70, TMOD4, TNIK, TNNC1, TNNT1, TNNT2, TNNT3, TNPO1, TNS1, TOGARAM2, TPD52L1, TPD52L2, TRA2A, TRDN, TRIM55, TRIP10, TRIP12, TSC2, TSPAN9, TSPOAP1, TTC13, TTC23, TTLL5, TTN, TXLNA, TXNDC15, TXNL1, TXNL4A, UBA2, UBA3, UBAC2, UBE2D3, UBE2G1, UBE3A, UBIAD1, UNC13B, UPK3A, UQCC1, USP16, USP33, USP4, USP47, USP54, VAPA, VDAC1, VEGFA, VEZT, VPS13D, VPS26C, VPS39, VPS45, VPS72, WASF3, WDR75, WNK1, XPO1, YAF2, YBX1, YBX3, YIPF1, ZBTB20, ZBTB25, ZC3H11A, ZCCHC10, ZCCHC17, ZDHHC16, ZDHHC17, ZFAND1, ZFAND5, ZFP62, ZFYVE21, ZMYND12, ZNF133, ZNF232, ZNF280D, ZNF320, ZNF33A, ZNF35, ZNF384, ZNF431, ZNF438, ZNF525, ZNF532, ZNF562, ZNF585A, ZNF638, ZNF678, ZNF714, ZNF721, ZNF76, ZNF789, ZNF808, ZNF844, ZNHIT3, ZRANB2, ZSCAN5A

Column: jci-132-156125-s238.xlsx-overall-Gene; jci-132-156125-s238.xlsx-overall-GenCards-URL
Caption: Supplemental table 3
Genes (434): ABHD14A, ABHD3, ABLIM2, ACTA1, ACTR2, ADIPOR1, ADSS1, AGPAT1, AKT1, ALG3, ALX4, ANAPC15, APEH, APEX1, ARAF, ARHGAP21, ARHGDIB, ARL10, ARL5B, ARL8A, ATE1, ATF4, ATP5F1D, ATP6V1G1, AUP1, BCKDK, BCL7B, BIN1, BLOC1S6, BMI1, BNC2, BRD7, BRPF1, BTF3, BUD23, C19orf53, C4orf46, C5orf24, C9orf78, CAB39L, CALM3, CAND1, CAPZA1, CARNMT1, CASD1, CCDC124, CCDC92, CD164, CD55, CDC34, CDC50A, CDC73, CDK16, CDKN1A, CELF1, CEP250, CEP44, CERT1, CFDP1, CHCHD3, CHMP2A, CHST10, CITED4, CIZ1, CKM, CLASRP, CLPP, CLPTM1, CNKSR1, COL21A1, COL4A5, COL4A6, COMMD3, COMMD8, COX6A2, CPNE2, CPNE3, CRYAB, CST3, CTSL, CTSZ, CYB5D2, CYB5R3, DAXX, DAZAP2, DCP2, DCTN2, DDA1, DDRGK1, DDX23, DDX24, DESI2, DHX38, DMTN, DNAH11, DNAJB12, DNAJB6, DNAL1, DPF2, DPY19L4, DR1, DRAP1, DRC4, DTD1, DVL3, DYNC2I1, DYNLRB1, ECSCR, EDA2R, EEF1A2, EEF1D, EEF1G, EEF2, EFNB2, EIF3A, EIF3C, EIF3F, EIF3G, EIF4B, EIF4EBP1, ELMOD2, ELP2, EMC6, EMD, EPN1, ERH, ETNK1, EXOC5, FAABTP, FABP2, FAM199X, FAM50A, FAR1, FBXO30, FBXW5, FHOD1, FKBP8, FLOT1, FRAT2, FSD1L, FTH1, FTL, FXYD5, G2E3, GDI1, GIMAP4, GIMAP5, GIMAP7, GLS, GMFB, GOLT1B, GPATCH4, GPC4, GPX4, GRHPR, GSK3A, GSTCD, GTF2A1, GTF2H3, GYPC, HCFC1R1, HDGFL2, HDLBP, HMGA1, HMGN3, HOOK3, HOXA7, HS2ST1, HSPA8, HSPB2, HTATSF1, IDH2, IDH3G, IFITM2, IGIP, IK, INCA1, INPP5J, INSIG2, JSRP1, KALRN, KATNBL1, KIF1C, KLHL20, KXD1, LCOR, LGI1, LIN7B, LIN7C, LIPJ, LMAN2, LNPEP, MACROD1, MAGT1, MAP2K2, MAPKAP1, MDH2, MDM2, MDM4, METTL22, MMD, MOB1B, MOB2, MON2, MPHOSPH9, MRPL10, MRPL17, MRPL42, MSI2, MSMO1, MZT1, NAPA, NAXE, NDUFA13, NDUFAF2, NDUFS6, NDUFS8, NKIRAS2, NME4, NOL9, NOP53, NRAP, NSFL1C, NUDC, NUDT16L1, NUP43, NUPR1, NUS1, NWD1, OSTC, OSTM1, OSTN, OXA1L, P4HB, PA2G4, PACS2, PAF1, PAFAH1B1, PALM2AKAP2, PARP6, PCNX4, PDGFC, PDK2, PDLIM2, PDXDC1, PEG10, PET100, PFN1, PGAP1, PGRMC2, PHB2, PIGT, PIN1, PKN1, PLEKHA2, PLEKHA3, POLI, POLR2J, POMK, POPDC1, PPA2, PPIP5K2, PPM1G, PPP1R11, PPP1R14B, PPP1R14C, PPP1R1A, PPP2CA, PPP2CB, PPP2R5A, PPP2R5D, PREPL, PSIP1, PSMA2, PSMD10, PSMD8, PSME3IP1, PSMG2, PTPRA, PUM2, QKI, RAB13, RAB14, RAB1B, RABL6, RAD23A, RALY, RAP1B, RAPH1, RB1, RBBP4, RCHY1, RHOD, RILPL1, RNF126, RNF167, RNF220, RO60, RPL11, RPL22, RPL28, RPL31, RPL36A, RPL36AL, RPL8, RPL9, RPS11, RPS19, RPS2, RPS27A, RPS3A, RSRC2, RTRAF, S100A1, SAFB2, SAMTOR, SART1, SCMH1, SCYL1, SCYL2, SDCBP, SELENOI, SEPTIN4, SF3B2, SGCA, SGTA, SH2B2, SH3KBP1, SIAH1, SLC16A10, SLC25A16, SLC25A17, SLC25A23, SLC25A28, SLC25A6, SLC26A2, SLC35F5, SLC48A1, SLC60A2, SLTM, SMARCC2, SNRPC, SNRPD3, SNRPF, SNX20, SOCS4, SPCS3, SPOPL, SPPL2A, SPTBN1, SRM, SRP14, SSR1, SSR2, SSR3, SSRP1, SSU72, STARD10, STUB1, STX16, SUGP1, SUMO3, SURF2, SURF6, TAF10, TBX1, TCEA3, TCEAL4, TCF25, TERF2IP, TESK1, TEX264, TGFBR1, TLCD4, TMBIM4, TMEM168, TMEM263, TMEM267, TMEM33, TMEM64, TMSB4X, TMX3, TNIP1, TOGARAM2, TOMM20, TOMM40, TOR1AIP2, TPM2, TRIM21, TRIP10, TRIR, TSLIG3B, TSR3, TUBG1, TWSG1, UBALD2, UBC, UBE2D4, UBE2L3, UBE2Q1, UBE2W, UBTF, UBXN1, UBXN6, UCK1, UFD1, USF1, USF2, VCPKMT, VEGFB, VPS26A, VPS54, WSB1, XIAP, YAP1, YBX1, YBX3, YIF1A, ZBTB41, ZCRB1, ZDHHC16, ZDHHC17, ZDHHC21, ZDHHC3, ZNF343, ZNF358, ZNF511, ZNF529, ZNF626, ZNF654, ZNF780A, ZNF780B, ZPR1, ZRSR2

Column: jci-132-156125-s238.xlsx-up-Gene; jci-132-156125-s238.xlsx-up-GenCards-URL
Caption: Supplemental table 3
Genes (403): ABHD13, ABHD17B, ABHD3, ACTR2, ACVR2B, ADAMTS20, AGTR2, ALDH3A2, ALG10B, ALG6, ALPK3, ALX4, ANAPC2, ANGEL2, ANKRD10, AP4E1, APOOL, ARHGAP28, ARK2N, ARL10, ARL5B, ARMC1, ARPC4, ASTN2, ATE1, ATM, ATP13A3, ATP6AP2, ATP6V1A, ATPSCKMT, ATXN10, AZIN1, B4GAT1, BLOC1S2, BLOC1S6, BMI1, BMPR1A, C1GALT1, C4orf46, C5orf24, C6orf62, CAB39L, CADM2, CAND1, CAPZA1, CARNMT1, CASD1, CCDC8, CD164, CD36, CD46, CD82, CDC50A, CDC73, CDKN1A, CELF1, CEP44, CEP57L1, CEP97, CERKL, CERT1, CHORDC1, CNOT6, COL21A1, COL4A5, COL4A6, COMMD2, COMMD3, COMMD8, COPB1, COPS9, COQ10B, CPNE3, CSTF3, CYP20A1, DBT, DCP2, DENND1B, DENND6A, DESI2, DIPK2A, DMXL1, DNAH11, DNAJB14, DNAL1, DPY19L4, DR1, EBPL, EDA2R, EDEM3, EED, EEF1AKMT2, EEF1G, EFCAB7, EIF4A3, ELAVL2, ELMOD2, ELP2, ENC1, ERH, ESR1, ETNK1, EXOC5, EXOG, EXTL2, FAABTP, FABP2, FAM184B, FAM199X, FAR1, FBXO30, FGF2, FIGN, FKTN, FOXN2, FPGT, FREM2, FSD1L, FST, G2E3, GALNTL6, GATD1, GLMN, GLS, GMFB, GOLT1B, GPC4, GSKIP, GSTCD, GTF2A1, GTF2H3, HAUS2, HNRNPA0, HNRNPA3, HOOK3, HS2ST1, HSPB2, ICE2, IFRD1, IGDCC4, IGIP, IKZF5, ING3, INSIG2, IPO11, KATNBL1, KCNJ16, KLHL27, KLHL28, KYAT3, LCOR, LIN7C, LIPJ, LNPEP, LOC400499, LRRC58, LRTM1, LUM, LZTS2, MAGT1, MAP2K3, MAP3K2, MAPK8, MARCHF6, MBTD1, MBTPS2, MDM2, MDM4, MED28, METTL25, MFAP3, MFSD1, MICU2, MMD, MOB1A, MOB1B, MON2, MPHOSPH9, MPLKIP, MRPL42, MSI2, MSMO1, MTHFD2L, MTMR6, MTPAP, MTPN, MTX3, MZT1, NAA50, NAPEPLD, NCBP1, NDFIP1, NDFIP2, NDUFA13, NEK7, NES, NFIB, NHLH2, NHLRC2, NMD3, NOL9, NPIPA1, NRAS, NUDT16L1, NUP155, NUP43, NUS1, NWD1, OSBPL8, OSTC, OSTM1, OSTN, PABPN1, PAFAH1B1, PAK5, PALM2AKAP2, PANK3, PAPOLA, PCBP2, PCNX4, PDGFC, PEG10, PEG3, PEX5L, PGAP1, PGAP3, PGR, PGRMC2, PIGF, PIK3R4, PIKFYVE, PLEKHA1, PLEKHA2, PLEKHA3, PNMA8A, POLI, POMK, POPDC1, PPA2, PPIP5K2, PPM1E, PPP1R14C, PPP2CA, PPP2CB, PPP2R2A, PPP2R5A, PPP2R5E, PPP3R1, PPP4R2, PREPL, PRIM2, PRKAA2, PSENEN, PSMA2, PSMD10, PSMG2, PTEN, PTPN4, PUM2, PURB, PYGO1, PYURF, QKI, RAB14, RAP1A, RAPGEF6, RAPH1, RB1, RBBP4, RCHY1, RFX3, RGS2, RLIM, RNF217, RNMT, RO60, ROCK2, RPL3, RPL31, RPL9, RPS19, RPS27A, RPS3A, SAMTOR, SCAI, SCOC, SCYL2, SDCBP, SELENOF, SELENOI, SEPSECS, SESN3, SFT2D2, SIAH1, SIKE1, SLC16A10, SLC16A9, SLC24A2, SLC25A16, SLC25A17, SLC25A32, SLC26A2, SLC35F5, SLC38A6, SLC60A2, SMAD4, SMAD5, SMCO2, SMIM13, SNAP25, SNRPE, SNX16, SOCS4, SPAST, SPATA22, SPCS3, SPOPL, SPPL2A, SPRED1, SRP9, SS18L2, SSR1, SSR3, SSX2IP, STK17B, STX16, SUCO, SUGT1, SYDE2, TAPT1, TAS2R30, TBC1D19, TBC1D23, TBL1XR1, TCAF1, TENT2, TGFB2, TGFBR1, TIA1, TLCD4, TM9SF2, TM9SF3, TMBIM4, TMCO1, TMED7, TMEM106B, TMEM167A, TMEM167B, TMEM168, TMEM170B, TMEM263, TMEM267, TMEM33, TMEM38B, TMEM59, TMEM64, TMEM68, TMSB4X, TMX1, TMX3, TNFRSF19, TNPO1, TOMM20, TOR1AIP2, TP73, TRAPPC8, TRMT13, TRPC4, TSLIG3B, TSPAN12, TWSG1, UBA6, UBE2W, UBXN7, UGGT2, UHMK1, USP14, VAPA, VCPKMT, VPS26A, VPS54, WDR36, WSB1, XIAP, XPO1, YAP1, YIPF4, ZBTB41, ZC3H12C, ZDBF2, ZDHHC17, ZDHHC20, ZDHHC21, ZFAND6, ZNF207, ZNF430, ZNF529, ZNF559, ZNF626, ZNF654, ZNF700, ZNF780A, ZNF780B

Column: jci-132-156125-s238.xlsx-down-Gene; jci-132-156125-s238.xlsx-down-GenCards-URL
Caption: Supplemental table 3
Genes (492): ABHD14A, ABLIM2, ABLIM3, ACOX2, ACTA1, ADD1, ADGRF5, ADIPOR1, ADRM1, ADSS1, AGPAT1, AHSA1, AKT1, AKT1S1, ALG3, AMHR2, ANAPC15, ANKZF1, APEH, APEX1, ARAF, ARF1, ARHGAP21, ARHGAP31, ARHGDIB, ARL8A, ASCC2, ATF4, ATP5F1D, ATP5MC2, ATP6V1G1, AUP1, AURKAIP1, BCKDK, BCL7B, BECN1, BEST1, BFAR, BIN1, BMERB1, BNC2, BOD1, BRD7, BRPF1, BTBD2, BTF3, BUD23, C19orf53, C1orf115, C9orf78, CALM3, CAPZB, CARM1, CASP4, CCDC106, CCDC107, CCDC12, CCDC124, CCDC69, CCDC92, CCT7, CD34, CD55, CD74, CDC34, CDC37, CDK16, CDYL, CEP131, CEP250, CFDP1, CHCHD10, CHCHD3, CHMP2A, CHST10, CITED4, CIZ1, CKM, CLASRP, CLEC14A, CLPP, CLPTM1, CLTB, CNKSR1, CNTLN, COX6A2, COX7A2L, CPNE2, CRTAP, CRTC2, CRYAB, CSNK2B, CST3, CTNNBL1, CTSH, CTSL, CTSZ, CYB5D2, CYB5R3, DAXX, DAZAP2, DBNDD1, DCAF6, DCTN1, DCTN2, DDA1, DDRGK1, DDX23, DDX24, DDX27, DEDD, DHX16, DHX38, DMAP1, DMTN, DNAJB12, DNAJB6, DPF2, DPP3, DRAP1, DRC4, DTD1, DVL3, DYNC2I1, DYNLRB1, DYNLT2, EBNA1BP2, ECSCR, EEF1A2, EEF1B2, EEF1D, EEF2, EFNB2, EIF2B2, EIF3A, EIF3B, EIF3C, EIF3D, EIF3F, EIF3G, EIF4B, EIF4EBP1, EIF4EBP3, EIF4G1, ELOA, ELP3, EMC6, EMD, EPB41L2, EPN1, ERG, FAM193A, FAM32A, FAM50A, FBXO6, FBXW4, FBXW5, FGD5, FHOD1, FIBP, FIP1L1, FKBP2, FKBP8, FLI1, FLII, FLOT1, FRAT2, FTH1, FTL, FXYD5, GADD45GIP1, GAREM2, GDI1, GIMAP1, GIMAP4, GIMAP5, GIMAP7, GNG5, GNL2, GOLGA2, GORASP2, GPATCH4, GPX4, GRHPR, GRIPAP1, GSDMC, GSK3A, GYPC, H2BC5, HACL1, HAGH, HBA1, HCFC1R1, HDGFL2, HDLBP, HLA-C, HLA-E, HMCES, HMGA1, HMGN3, HMOX2, HOXA7, HSBP1L1, HSPA8, HTATSF1, IDH2, IDH3G, IFITM2, IK, INCA1, ING1, INPP5A, INPP5J, JDP2, JSRP1, JUP, KALRN, KDELR1, KIF1C, KIF22, KLHL20, KPNB1, KRI1, KXD1, LDB1, LGI1, LIN7B, LMAN2, LMOD2, LRRFIP1, LSM12, LSM6, LSM8, MACROD1, MAD1L1, MAF1, MAOA, MAP2K2, MAPK3, MAPKAP1, MBD2, MBP, MDH2, METTL22, METTL26, MFAP1, MIB2, MIF, MIF4GD, MLLT1, MLST8, MOB2, MPHOSPH10, MPP1, MRPL10, MRPL17, MRPL24, MRPS2, MRPS24, MRPS5, MYG1, MYL9, MYO10, NABP2, NAPA, NAXE, NCK2, NDEL1, NDUFA1, NDUFAF2, NDUFAF8, NDUFB9, NDUFS6, NDUFS8, NHERF2, NKIRAS2, NME4, NOP53, NRAP, NSFL1C, NSMAF, NUDC, NUPR1, OPTN, OS9, OXA1L, P4HB, PA2G4, PACS2, PAF1, PARP6, PARVB, PCBD1, PDAP1, PDK2, PDLIM2, PDLIM7, PDXDC1, PDZD11, PEBP4, PEDS1, PET100, PFN1, PGM1, PHB2, PIGT, PIN1, PKM, PKN1, PLCD3, PLPBP, PNN, PODXL, POLD2, POLR2F, POLR2J, POMT1, PPM1G, PPP1R11, PPP1R14B, PPP1R1A, PPP2R5D, PREB, PSIP1, PSMB9, PSMD8, PSME3IP1, PSMF1, PTMA, PTPRA, PTPRM, R3HCC1, RAB13, RAB1B, RABGGTA, RABL6, RAD23A, RALY, RAP1B, RBM6, RFNG, RGS14, RHOD, RILPL1, RING1, RITA1, RNASE1, RNF126, RNF167, RNF220, ROGDI, RPL11, RPL22, RPL28, RPL36A, RPL36AL, RPL8, RPS11, RPS2, RPS23, RPS25, RRAS, RSL1D1, RSRC2, RTRAF, S100A1, SAFB, SAFB2, SAP18, SAP30, SART1, SCMH1, SCYL1, SEC13, SEPTIN4, SERPINF1, SF3B2, SGCA, SGF29, SGTA, SH2B2, SH3KBP1, SIL1, SIMC1, SLC25A23, SLC25A28, SLC25A6, SLC48A1, SLTM, SMARCB1, SMARCC2, SMARCD3, SNRPC, SNRPD3, SNRPF, SNW1, SNX20, SPAG7, SPTBN1, SRM, SRP14, SSR2, SSRP1, SSU72, ST3GAL3, ST6GALNAC2, STARD10, STUB1, SUGP1, SULF2, SUMO3, SUPT6H, SURF2, SURF6, SYF2, SYNPO, TAF10, TBC1D17, TBX1, TCEA3, TCEAL4, TCF25, TECR, TERF2IP, TESK1, TEX264, TGM2, TIMM44, TLE2, TLE5, TMBIM1, TMEM179B, TMUB1, TNFAIP1, TNIP1, TNNI3, TOGARAM2, TOMM40, TPM2, TRIM21, TRIP10, TRIR, TSC2, TSPAN18, TSPAN33, TSR2, TSR3, TUBA4A, TUBG1, TUFM, TXN2, UBALD2, UBAP2L, UBC, UBE2D4, UBE2L3, UBE2Q1, UBTF, UBXN1, UBXN6, UCK1, UCKL1, UCP3, UFD1, UPK3A, UROS, USF1, USF2, VEGFB, VTI1B, WBP11, WIPI1, YBX1, YBX3, YIF1A, ZBTB7A, ZCCHC17, ZCRB1, ZDHHC16, ZDHHC3, ZFPL1, ZNF174, ZNF343, ZNF358, ZNF511, ZNF524, ZNF688, ZNF691, ZNFX1, ZNG1B, ZPR1, ZRSR2

Column: jci-132-156125-s241.xlsx-Sheet1-GeneID; jci-132-156125-s241.xlsx-Sheet1-geneSymbol
Caption: Supplemental table 6
Genes (37): ACSL1, AKAP9, ANK3, CD151, COPS5, CSNK1G3, DNAJC21, ELOC, FABP3, GOSR2, HCFC1R1, IL6ST, IMMT, IMPA2, INTS10, LNPK, MACF1, MYOT, NSFL1C, OBSCN, OXR1, PACSIN3, PPP1R12B, PRPF40A, PTAR1, RIDA, RILP, RNF14, SNRNP70, SPTAN1, SZRD1, THAP6, THYN1, TPM2, USP4, VAPA, YBX1
